Source: Rummagene, which extracts columns of genes from supplementary tables. Genes are given as human symbols even where the study used another organism, and not in the table's order.

Genes (544): ARHGEF28, PARP4, EFTUD2, KRT32, GTF3C3, VTI1B, GNL3, SQLE, TRIM25, WDHD1, MRPS31, RPS24, SNAP29, S100A16, GOLGA4, WDR7, ERAL1, GAPDH, SQSTM1, AKAP1, STXBP3, TRABD, CLUH, RPL31, MYBBP1A, SLC20A2, ESYT2, XPO4, CAPZA2, VAT1, SLC3A2, RIMOC1, ZNF800, HNRNPA3, TCOF1, UPF1, TNPO1, VAMP2, SSR3, KRTAP13-1, ARPC2, GTF3C5, ACADS, ACTA1, ARHGEF1, ARHGEF40, TFRC, IPO7, COPG1, GARS1, ADRM1, DNTTIP2, IFIT2, MYO1C, OGDH, TOMM20, HECTD3, RNASE7, MGST3, SMARCA1, YWHAB, IDH3B, SNRPE, SLC25A20, CORO1A, OPA1, MTFP1, FLOT1, TOP2A, ILK, ERGIC3, PCGF2, TOR4A, HTATSF1, CNOT1, GEMIN5, SDCBP, HSD17B2, DNPEP, GNAI2, PIGC, GEMIN2, MLF2, PHB1, TEX264, ARL8B, CNOT3, GET4, NKRF, SMC2, SIN3A, PCYT1A, PI4KA, PLIN2, KRT78, PDE3B, TOP1, KIF2C, CLIC1, PSMD1, PSMA5, RPN1, CHUK, ARHGEF7, MAGOH, SACM1L, RPS6KA3, SCD, NANS, ZC3H11A, SLC26A6, LEMD2, ZNF106, RER1, WDR1, DNM2, SLC16A7, SEC22A, NBAS, KRTAP3-3, BUB3, ECPAS, EML4, KIF1B, NSF, TSN, HSPBP1, ACADVL, GHITM, PLEKHM2, PIK3C3, THBS1, DENND3, ALDH6A1, CPSF7, NEDD1, PCCA, FAM120A, RARS1, MRPL22, MTSS1, MAP4, CPNE3, KLK11, PLP2, FUBP3, SLMAP, IGK, POLR1B, ITGB7, MAOA, TBL1XR1, CPNE2, SUCLA2, CARHSP1, PMPCA, S100A11, PRDX6, CERT1, SNTB1, LGALS3BP, UQCC1, MATR3, PTPRJ, SPCS1, ERMP1, NCAPG, ALDH3A2, SEC22B, GOLT1B, SPG21, DDB1, PDIA6, TARDBP, MAN2A1, TRAF1, CCT4, PA2G4, CTNNBL1, CHD2, EP400, SPTLC2, ITGB3, ERGIC1, EFR3A, GK, ATP6V0D1, GAK, HERC5, NCBP1, CCDC88A, ATP5F1A, CCT7, MCCC1, DHX30, DNAJB12, CHI3L1, LAP3, HSPH1, TRAF3, EIF6, GIGYF2, GLYR1, TSG101, RAB3GAP2, ENDOD1, TAF5, GMPR2, S100P, MFN2, PRRC1, MMUT, DDX3Y, CKAP4, VPS35, KIAA1217, CTPS1, DUS4L-BCAP29, OGT, MYO1G, ATP13A1, RPS2, RBM22, MOV10, KLK7, PAFAH1B1, SUGT1, MTO1, CBX6, EIF4A2, CPNE1, PEX14, ACTG1, PDZD8, FLG2, HSD3B7, EIF3L, TPP2, RPL35, RAP1GDS1, LARP4B, RETSAT, RPS4Y1, EPB41L3, WDR75, LUZP1, ATP5MG, IPO4, IMPDH1, DYNC1H1, RPS9, SLC1A5, NNT, VMA12, TMX1, CS, ALDH1L1, EEF1G, SMC1A, ATF6, KRT14, MRPS27, ACSL4, CALCOCO1, H3-7, TIMM21, C4A, MAP7D1, HNRNPF, CYP4F2, SFXN4, DMKN, ACACA, ZW10, TYK2, DHRS1, NES, ETF1, DDX41, MRPL11, HARS1, ARL3, NDUFS1, WIZ, VAMP7, PKMYT1, MCM5, RPF2, GRIPAP1, TOR1AIP1, NUP214, ZC3H12D, ZNF638, KRTAP13-4, FARP1, AHSG, GMPS, HM13, TGM2, ARHGAP30, DARS2, STBD1, WDR91, ADGRE5, INSR, AUP1, RPL18A, ELOVL1, NDUFA10, EEF1A1, IPO9, PDHX, HDAC3, SHMT2, FXR1, SKIC3, JCHAIN, RPS10, LMNB1, DHRS13, U2SURP, PNPLA6, ANKLE2, PLCB2, EIF3E, MTA2, EXOSC1, ANKHD1, WDR37, ATP2B1, ABCD1, U2AF1, USP9X, FNDC3A, ECHDC1, ALDH4A1, TMED4, INF2, NR3C1, ITGA2, MAPKAPK3, CIAO1, LRP5, SBSN, SPRR2F, DDX24, MBD2, SLC39A14, ACLY, CSDE1, PSD4, YWHAQ, IMPA1, RAB1A, RPL13, ME1, USE1, CKAP5, EMD, KRT81, GTSE1, CAPNS1, OASL, PSMC1, IRF5, PGRMC2, EDC4, DTD1, SOAT1, DDX56, RBBP7, GPAT3, SCCPDH, KRT23, KRT86, TPM3, UBTF, GPX1, SRM, PAICS, FAM91A1, IARS2, SMARCB1, ARAF, CCAR1, TCIRG1, ANKRD17, RABL3, AIMP2, PTDSS1, GGCT, LOC100653049, NSDHL, NDUFS3, TUFM, VKORC1, TMPO, JAK1, CLIP1, WFS1, AGAP3, DAP3, SRP68, UBXN4, FLOT2, ZNF687, TCP1, ANPEP, HNRNPH3, NUP205, MTARC1, FAT1, BLVRB, MYOF, PRPF6, PDS5A, SENP1, KRT85, BLMH, NUMA1, ATAD1, EIF2A, STX8, GNA11, SPRR2D, AHNAK, CALML3, LIMA1, NACA, UBR3, LRRC59, KRT6C, TIAL1, PMP2, SLC61A1, PATL1, XRCC5, HDLBP, PGAM5, CTNND1, SUN1, NEU1, RBM17, IPO5, SRRT, RAB32, AMFR, PECAM1, LNPK, SAP30BP, ABHD6, HBS1L, THOC2, FASTKD5, GCC2, KRT36, CNN3, RACK1, PSMA3, LGALS7, RSPRY1, FNDC3B, PCM1, GRAMD2B, SFN, ITPR2, AAAS, SPAG9, KRT33B, PGP, UBL3, NRP1, KMO, TUBB4A, FXR2, ECM1, CHD8, KRT6A, RAB5A, SEC24D, PACS1, EPRS1, NHSL1, RANBP2, ARMC1, GALNT2, ACOT13, SLC38A1, ATXN2, RPL27A, UGDH, NFKB2, PYGB, DDX20, RPL14, UGP2, IMMT, PFN2, ZFYVE16, PCBP2, HEATR6, SEC31A, KRT31, RUFY1, ENO1, NUP155, EXOC4, NCKAP1L, ECH1, RPLP0, PLAA, UTP18, ALG5, HADHA, NOP56, CTSB, PCBP1, RPS6, NDC1, UBTD2, TDP2, MBOAT7, PEX11B, HEXB, HNRNPL, RPL18, EEF1A2, WDFY4, TMEM33, PSMD7, ATP5MJ, KRTAP13-2, CLASP1, PI4K2A, TMEM43, TPI1, ICAM1, TMEM120A, MIA3, DLD, FARSA, PTPRM, HSD17B12, GHDC
Column: ADVS-9999-e78682-s001.xlsx-Sheet_1-Unnamed_1

Paper: PMC13781646
